Gene lists read by software from the paper's tables and supplementary files (Rummagene). Names were converted to human gene symbols, whatever the organism studied; row order is not kept.

Genes (9): CDK2 TGFB2 TGFB3 E2F1 TP53 PTGS2 MMP9 SOCS3 CSF1R
Column: media-1.pdf-0-Gene
Caption: resident and circulating macrophages as well as microglia cells in the brain (Figure 1A, **Supplementary movie S1**)

Paper: PMC10274724
